Paper: PMC4519320
Gene lists read by software from the paper's tables and supplementary files (Rummagene). Names were converted to human gene symbols, whatever the organism studied; row order is not kept.

Column: pone.0133894.s006.docx-0-Gene_Symbol
Caption: closed pyometra revealed 70 exclusively altered genes, while open pyometra had 34 (S3 and **S4**)  Exclusively altered genes in open pyometra.(DOCX)  Click here for additional data file
Genes (34): ACLY CCND3 CCR7 CD52 CD9 CLDN2 DENND11 EDN1 FABP3 FGFR3 GGT1 IL7 ITGAV KCNIP4 LAMA3 LCAT LPL MMP19 NTRK2 PEA15 PIGR PRKCZ PTGS1 SCN1B SDC1 SFTPD SLC6A12 SLC7A5 SRC TF TMPRSS4 TNC TRIM29 VAMP1

Column: pone.0133894.s004.docx-0-Genes
Caption: comparison with other groups (diestrus, CEH and mucometra), with 169 overexpressed and 20 underexpressed (**S2 Table**)  Top 20 differentially expressed genes in pyometra samples compared to other groups (diestrus, CEH and mucometra samples).(DOCX)  Click here for additional data file
Genes (20): ACOXL ANGPTL1 CXCL8 ENPP6 EPHA7 IDO1 LIN7A MMP1 MMP12 MMP13 MUC5AC PI3 PTGER3 S100A12 S100A8 S100A9 SBSN SLPI SMPDL3A TFPI2

Column: pone.0133894.s005.docx-0-Gene_Symbol
Caption: group. Interestingly, closed pyometra revealed 70 exclusively altered genes, while open pyometra had 34 (**S3**)  Exclusively altered genes in closed pyometra.(DOCX)  Click here for additional data file
Genes (70): ABCG1 ADGRD1 ADORA2A AKAP12 ALDH2 ANGPT1 ANPEP APOD CCL3 CCL4 CCL5 CCL8 CCN1 CD69 CDH11 CDH5 CHRNA7 CSF3 CXCL10 CYTH1 DCDC2 EMP3 EPCAM ESR1 F3 FN1 FOLH1 FSCN1 GPX2 ICA1 IL1B IL2RB INHBA ISOC1 ITGA5 ITGAM KCNN3 KDR KITLG LBP LCN2 LRP2 MEF2C MME MMP3 MMP8 NCF1 NNMT PDGFRA PDGFRB PECAM1 PRDX1 PTH PTP4A3 PTPN22 RARB SELE SLC16A1 SLC29A1 SNAI1 SNCG STYXL1 TEK THY1 TIMP4 TNF TSPAN8 VEGFD VWF WIF1
